Paper: PMC12465605
Source: Rummagene, which extracts columns of genes from supplementary tables. Genes are given as human symbols even where the study used another organism, and not in the table's order.

Column: 12916_2025_4368_MOESM2_ESM.xlsx-SupplementaryTable12-Unnamed_2
Genes (86): RMP24 ZNF397 LYPD2 PPIP5K2 PARP1 BCL11A LY6K ZNF317 KCNN2 FBXL12 JRK CCDC24 PGGT1B PCDH9 ADGRB1 OSBPL3 GRID2 LYNX1 CADPS2 DENND1B VGLL3 GNAZ ZNF24 ZNF426 RNF148 ARC MALSU1 PSCA RAB36 ZSCAN30 MFHAS1 SLC6A9 ITPKB ZNF177 GALNT1 KTN1 FANCL BCR PLEKHA5 LY6D CHMP2B OR7D2 RSPH14 ZNF562 THEM6 MEF2C NBN VRK2 MSRA GSDMD MAPRE2 NUDT12 NTM CCDC112 TMEM161B PPP1R3B ZNF846 STXBP5 ETS2 COQ8A NPY TMEM125 GSDME ZNF559 PALS2 MMS22L GCH1 TRIM36 RNF133 ZNF699 ADAMTS8 PIN1 ZNF121 ZNF396 PRKD1 ZNF266 ZNF561 MACIR CYP11B1 PAM GAS7 ST3GAL3 ERI1 TNKS ZNF560 PTPRF

Column: 12916_2025_4368_MOESM2_ESM.xlsx-SupplementaryTable12-Unnamed_3
Genes (80): ZNF561 STXBP5 TRIM36 ARC PARP1 ITPKB ZSCAN30 OR7D2 GCH1 NBN DENND1B GALNT1 ACACA ZNF559 PSCA NPY MALSU1 LY6K NUDT12 JRK KCNN2 RMP24 ZNF397 C17orf78 ST3GAL3 SYNRG FBXL12 MSRA AGBL1 GSDMD ZNF317 GRID2 PIN1 PRKD1 TADA2A ZNF426 PAM LYNX1 VGLL3 GAS7 RNF133 OSBPL3 SLC6A9 CCDC112 ZNF846 LY6D ZNF177 PGGT1B CADPS2 PTPRF CYP11B1 MFHAS1 TMEM161B TNKS PLEKHA5 TMEM125 CCDC24 LYPD2 PPIP5K2 ZNF562 ETS2 ZNF121 GNAZ ERI1 ZNF560 ZNF699 BCL11A THEM6 ZNF24 CHMP2B KTN1 MAPRE2 PPP1R3B MEF2C DUSP14 NTM BCR ADAMTS8 MMS22L RNF148
